Paper: PMC6368760
Gene lists read by software from the paper's tables and supplementary files (Rummagene). Names were converted to human gene symbols, whatever the organism studied; row order is not kept.

Column: 12920_2019_Article_477.nxml--AC1
Caption: In addition to MCM transcripts, PCNA (Proliferating cell nuclear antigen), CDC25A (M-phase inducer phosphatase **1**)  Summary of genes regulated by EGFMCM2MCM3MCM4MCM5MCM6MCM7PCNACDC25ACDC45AE2F1E2F2CDT1
Genes (9): DUSP8 NR4A1 ZFP36 FOS JUN DUSP5 DUSP4 DUSP1 EGR1

Column: 12920_2019_Article_477.nxml--AC2
Genes (8): MAFF KLF7 KLF4 KLF10 EZH2 KDM3A KDM6B ID1

Column: 12920_2019_Article_477.nxml--AC6
Genes (17): S100A2 S100A13 S100P S100A7 S100A4 FHL2 S100A16 MMP9 S100A6 S100A10 S100A3 WNT9A KRT17 S100A5 CLDN12 CLDN9 ITGA5

Column: 12920_2019_Article_477.nxml--RC6
Genes (11): MCM3 E2F2 E2F1 MCM4 MCM2 MCM5 CDC25A PCNA CDT1 MCM6 MCM7
